Paper: PMC12327619
Gene lists read by software from the paper's tables and supplementary files (Rummagene). Names were converted to human gene symbols, whatever the organism studied; row order is not kept.

Column: ppat.1013343.s001.tsv--symbol
Genes (392): CALD1 CELSR2 SLITRK3 FAM131A USP38 NUAK1 EIF5 CEP350 LAMA4 CRB2 CPNE4 HBS1L FUBP3 IFRD1 SLC45A3 EPB41L4B TIGD5 SAMD3 FAM229B HK3 TCERG1 AFAP1L1 LRRC17 MAFA DSCAML1 FSD1L C4orf51 CALHM1 GLRA1 ALDH9A1 LYSMD1 SENP7 PTPN4 FCRLB NUP133 MPP4 FCRL5 GPRIN1 TRPM8 LORICRIN RUFY1 OBSCN SP9 EIF3E NTRK1 HTR5A GSTK1 PLAGL1 SDHD NAV1 AGAP3 OR2A5 PPFIA4 PHC3 DGKG NOSTRIN PRCC SWT1 ST6GAL2 SCN2A COL14A1 CTNNA1 PCDHA7 FGFR4 HMMR KMT2C SOWAHA UTP20 SCRIB LCN12 LMOD2 OR1J2 LRTM3 CEP126 PHYKPL SHE SLC2A12 ADGRB1 ADRA2A ADAMTS19 TM4SF19 TRUB1 FAP LAMC1 SNED1 COL4A4 ADAMTS2 LRBA GPD2 ATP13A4 MKLN1 DPYSL3 COL6A3 F12 SYT11 FBXW11 MUC4 ISCU EDRF1 HSP90AA1 ZNF696 TENM3 ZNF385B GOLGB1 SYNE1 ASIC3 FAM120B CCN6 HIVEP2 GBX2 ING1 NUDCD1 IGSF10 TUBGCP3 NOTCH1 PRSS12 ZNF425 CSMD3 USP20 WNT8A PCMT1 LY75 TTN ATF2 SNX25 NCEH1 XPNPEP1 ODF1 CLCN1 PPIP5K2 FAM20B RNPEP NBPF14 TMEM244 ARNT ARHGEF38 KIF26B MEGF9 SEC24A WDR47 CSF1R NSD1 ADAR POLQ DCLK2 LAMB4 HECTD4 MED12L NBPF10 MTX1 SCRN3 IRS2 CR2 ZBTB38 OVGP1 IMPDH1 FBXO21 SOX1 ULK1 AKAP19 PLEKHO1 KLHL3 RNF115 CHSY1 METTL21A B3GAT1 RBM19 NBPF26 SPTA1 PALLD COL5A1 QSOX1 REPIN1 TMEM198 ATXN2 KDM7A SNTB1 MYO16 FOXH1 AHNAK2 ENG IL6R XRCC5 HLTF CCDC69 TACC2 ADAM19 POLR1B BCL2L15 PDGFRB DYNC2H1 CFHR2 POLL ADGRG6 OR2G6 GYPB DNAH14 MUC17 SMC4 PGBD5 NYAP2 ZYX SEMA4G FBXL17 OBSL1 TNC PLCL1 FRMD1 AJM1 CTBP2 TDRD9 TECPR2 GRM6 TMEM176B XXYLT1 ARID1B SPACA7 USP40 CRYBG1 PRRC2B SYNJ2 SACK1H SIM1 BARD1 PCDHGC3 PCDHGB6 CFAP43 ADCK5 DLK1 MNDA GLT8D2 SHARPIN OR2T7 RFPL4B CUX1 PILRA NUP210L MROH6 ZNF277 CP ADPRHL1 HSPA4L LVRN ANKLE2 XRCC2 HCAR3 TRIM45 MYNN NEB DBH ZBED6 FAT1 GPAM SIPA1L2 CCNI2 ARHGAP26 PAPPA2 SIK3 BCAN LARS1 SEC63 ABLIM1 PHAX DPPA2 NAPRT RYR2 HRNR PRG4 KIF25 PTPRK TTC24 HSPA9 THEM4 RTCA PNPLA7 TBL1XR1 KIAA1549 CHRD CD84 MMP10 PARP10 APC LTV1 FSIP2 JMJD4 DGKD LRRK1 ARHGAP32 HPS6 SEPTIN10 PCDHB8 SVEP1 SST KCNJ9 STK32A DOCK4 PRR18 RAB6C PSMD9 NOTCH2NLC ARHGAP39 PLEC TRIM36 CPSF1 F5 GPR155 PARPBP CBL IL33R CHIT1 PCGF6 TNFSF10 TMTC4 GARNL3 MGAT1 MTBP PCDHA13 D2HGDH ACSL3 GPR88 FNDC1 ELP1 OR6K6 EPRS1 LYPD6 PMPCA COL6A5 AKNA TMEM131L NEK11 ADAMTS13 ATRNL1 RORC RASSF5 CCNA2 PDE10A MUC3A RBM43 EFCAB12 DZIP1L HMCN1 TXLNB ZNF142 FAT4 PPIL4 DDX20 MAEL FMO2 NOPCHAP1 TOR1AIP1 PUS1 FNIP2 GSTCD LHX5 WDR91 MTCL3 NUDT14 MUC12 NFRKB PRRC2C IGFN1 FLG CMKLR2 SYNPO2 AGPS TMPRSS7 TNK2 TAS2R5 GSK3B DIABLO LHPP TSSK1B KCNAB1 SMC2 SORBS2 LOC102724971 TNPO3 ZXDC ADGRD1 PLBD2 NOM1 NUP214 MTHFD1L SVOP TAAR6 TBC1D31 IDH1 OR6K3 HIPK2 PTPRE IRGM CHIA
